Gene lists read by software from the paper's tables and supplementary files (Rummagene). Names were converted to human gene symbols, whatever the organism studied; row order is not kept.

Genes (30): PCLAF, HMMR, BIRC5, NUSAP1, BUB1B, MELK, UBE2C, KIF20A, CCNB2, PRC1, FEN1, RRM2, ASPM, TTK, FOXM1, CDK1, ZWINT, TOP2A, TRIP13, CCNA2, CDKN3, DLGAP5, RRM1, GINS2, MAD2L1, TPX2, MCM2, CCNB1, CEP55, KIF11
Column: ott-12-10361.nxml--GSE7055
Caption: plug-in.27 The top 30 nodes were considered as notable hub genes and displayed in **Table 2**  Top 30 Hub Genes Identified by CytoHubbaGene SymbolPK3CAIMPDH2CALM2PAICSKRASPRKACARAC2H2AFZALDH18A1POLR2LHELZ2CUL1AURKAOASLIL10IFNGTLR4KITECHHADHSNRPFPAFAH1B1GTF2F1BTRCCCNB2UBA1GNG13GNA13DDX21PRS13GNG2

Genes (27): KIT, SNRPF, PAICS, HELZ2, PRKACA, CALM2, TLR4, UBA1, AURKA, GNG13, GNG2, IFNG, BTRC, CCNB2, PAFAH1B1, KRAS, ALDH18A1, POLR2L, DDX21, CUL1, GTF2F1, IL10, IMPDH2, H2AZ1, OASL, RAC2, GNA13
Column: ott-12-10361.nxml--Unnamed_2

Paper: PMC6886539
